Paper: PMC8051708
Gene lists read by software from the paper's tables and supplementary files (Rummagene). Names were converted to human gene symbols, whatever the organism studied; row order is not kept.

Column: JCMM-25-4136-s001.docx-0-Gene
Caption: was performed using an SYBR Green PCR kit (Takara, Biotechnology, Japan) with primers (Table **S1**)  Supplementary Material  Click here for additional data file
Genes (9): PAICS PYCR1 CCT3 EPCAM ALDH18A1 PPP1R14B CNOT11 RCC1 EFNA4

Column: JCMM-25-4136-s001.docx-3-Gene
Caption: was performed using an SYBR Green PCR kit (Takara, Biotechnology, Japan) with primers (Table **S1**)  Supplementary Material  Click here for additional data file
Genes (5): RCC1 CDK4 GAPDH CDKN1B CD274
